Paper: PMC7465030
Source: Rummagene, which extracts columns of genes from supplementary tables. Genes are given as human symbols even where the study used another organism, and not in the table's order.

Column: genes-11-00903.nxml--Gene_Name
Caption: <1 × 10−4. This analysis narrowed the number of shared gene variants to 27 (**Table 1**)  Shared variants identified by exome sequencing. From the original list of 411 shared variants, further filtering based on DOMINO class consistent with a dominant mode of inheritance and minor allele frequency of less than 1 × 10−4. (VLD = very likely dominant; LD = likely dominant; EDR = either dominant or recessive). Note: Allele count and minor allele frequency (MAF) were determined from the gnomAD database (June, 2020)DLC1SYT11TRIM33PFN2SPENNDST1ARHGEF11CREB3L2ADAM9KIAA1468TBK1TRPM3ILF3IRF6PDE7AVWFHDAC4DPYSL2SPEN/ZBTB17TRRAPMCL1EIF4A3UBE2Q1ARHGEF2ITGB1KRT5SLC9A3R1
Genes (26): RELCH, IRF6, HDAC4, CREB3L2, SPEN, NHERF1, ILF3, TRRAP, DLC1, UBE2Q1, ADAM9, TBK1, PDE7A, EIF4A3, PFN2, MCL1, VWF, SYT11, KRT5, ARHGEF11, TRPM3, TRIM33, NDST1, ITGB1, DPYSL2, ARHGEF2
